Paper: PMC5041928
Source: Rummagene, which extracts columns of genes from supplementary tables. Genes are given as human symbols even where the study used another organism, and not in the table's order.

Column: oncotarget-07-25585.nxml--Unnamed_0
Caption: OS of patients with gastric cancer in the TCGA cohorts (p < 0.05, Table **2**)  Univariate and multivariate Cox proportional hazards analysis of FOX gene expression and overall survival for patients with gastric cancer in the TCGA cohortFactorGenderAgeT categoryN stageM stageGradeTumor locationFOXA1FOXA2FOXA3FOXC1FOXC2FOXD1FOXD2FOXD3FOXD4FOXF1FOXF2FOXH1FOXI1FOXJ1FOXJ2FOXJ3FOXK1FOXK2FOXL1FOXL2FOXM1FOXN2FOXN3FOXO1FOXO3FOXO4FOXP1FOXP2FOXP3FOXP4FOXQ1FOXS1
Genes (32): FOXJ1 FOXH1 FOXA1 FOXM1 FOXD4 FOXN2 FOXI1 FOXC2 FOXJ3 FOXO4 FOXK1 FOXA3 FOXF2 FOXP1 FOXP3 FOXA2 FOXN3 FOXL1 FOXS1 FOXD3 FOXK2 FOXQ1 FOXP4 FOXJ2 FOXD2 FOXO3 FOXO1 FOXD1 FOXP2 FOXC1 FOXL2 FOXF1
